Paper: PMC10287711 (part 1 of 4)
Gene lists read by software from the paper's tables and supplementary files (Rummagene). Names were converted to human gene symbols, whatever the organism studied; row order is not kept.

Column: 41467_2023_39287_MOESM6_ESM.xlsx-Supplementary_Data_3-Supplementary_Data_3_Top_5_upstream_transcriptional_regulators_of_the_hypoxia-upregulated_proteins
Caption: the top five transcriptional regulators associated with the 150 hypoxia-induced proteins, we found MYC, TP5**3**  Supplementary Data 3
Genes (8): ARNT BCL6B HIF1A HNF4A MYC NFE2L2 TFEB TP53

Column: 41467_2023_39287_MOESM13_ESM.xlsx-Discovery_Luminal-like-Gene_names
Genes (989): AARS1 ABAT ABHD14B ABI1 ABRACL ACAT2 ACLY ACO1 ACO2 ACOT7 ACP1 ACTG1 ACTN1 ACTN4 ACTR1A ACTR2 ACTR3 ACY1 ACYP1 ADAM10 ADGRG6 ADH5 ADIRF ADK ADSS2 AGR2 AGRN AHCY AHNAK AHSA1 AIFM1 AIMP1 AK1 AK2 AKR1A1 AKR1C1 AKR1C2 ALAD ALCAM ALDH1L1 ALDH2 ALDH9A1 ALDOA ALDOC ALYREF ANG ANGPTL4 ANP32A ANP32B ANP32E ANXA6 AP1B1 AP1G1 AP2A1 AP2B1 APEH APEX1 APLP2 APOD APP ARCN1 ARHGDIA ARPC1A ARPC1B ARPC2 ARPC3 ARPC4 ARPC5 ARPC5L ARRDC1 ASAH1 ASL ASNS ATIC ATOX1 ATP1A1 ATP1B1 ATP5F1B ATP6AP1 ATRN AZGP1 B2M B4GALT1 BAG3 BAMBI BANF1 BASP1 BCAM BCAS1 BCAT2 BCCIP BID BKGD BLMH BLVRA BLVRB BOLA2 BPNT1 BSG BTD BTF3 BZW1 BZW2 C1QBP C3 CA12 CA2 CAB39 CACYBP CALM1 CALML5 CALR CALU CAND1 CANT1 CANX CAP1 CAPG CAPN1 CAPNS1 CAPRIN1 CAPZA1 CAPZA2 CAPZB CARHSP1 CAST CAT CBR1 CBS CBX1 CBX3 CBX5 CCDC6 CCN1 CCS CCT2 CCT3 CCT4 CCT5 CCT6A CCT7 CCT8 CD109 CD276 CD44 CD59 CD81 CD9 CDC37 CDH1 CDH3 CDV3 CELSR2 CFB CFL1 CFL2 CHMP3 CHMP4A CHORDC1 CIRBP CKMT1A CLIC1 CLIC4 CLSTN1 CLSTN2 CLSTN3 CLTB CLTC CLU CMBL CMPK1 CNBP CNDP2 CNPY2 COCH COL12A1 COL18A1 COL1A1 COL1A2 COL3A1 COL5A1 COL5A2 COL6A1 COL6A3 COMT COPA COPB1 COPB2 COPE COPG1 COPS4 CORO1B CORO1C COTL1 COX17 COX6B1 CPE CPPED1 CPSF6 CRABP2 CRAT CRIP2 CRK CRKL CRYZ CS CSE1L CSRP1 CST1 CST3 CST4 CSTB CTNNA1 CTNNB1 CTSA CTSB CTSC CTSD CTSL CTSV CTSZ CTTN CUTA CX3CL1 CXCL12 CYB5A CYCS CYRIB CZIB DAG1 DARS1 DBI DBN1 DBNL DCN DCPH1 DCTN2 DCTPP1 DCUN1D1 DCXR DDAH1 DDAH2 DDB1 DDB2 DDR1 DDX21 DENR DHX15 DKK1 DLD DLG1 DNAJC8 DNAJC9 DNASE2 DNPEP DNPH1 DPP3 DPP7 DPY30 DPYSL2 DSC2 DSG2 DSP DSTN DUT DYNC1H1 DYNLL2 ECH1 ECHS1 ECI1 ECM1 EDF1 EEF1A2 EEF1B2 EEF1D EEF1E1 EEF1G EEF2 EFEMP1 EFNA1 EFNB2 EHD1 EIF1 EIF2S2 EIF3B EIF3D EIF3F EIF3G EIF3J EIF3L EIF4A1 EIF4B EIF4G1 EIF4H EIF5 EIF5B EIF6 ELAVL1 ELOB ELOC EMD EML2 ENO1 ENO2 ENOPH1 ENSA EPCAM EPPK1 EPRS1 ERBB2 ERBB3 ERH ERP29 ERP44 ESD ETF1 EWSR1 EZR F11R FABP5 FAH FAHD1 FAM120A FAM3B FAM3C FASN FBLN1 FBP1 FDPS FEN1 FH FKBP1A FKBP2 FKBP3 FKBP4 FLNA FLNB FN1 FREM2 FSCN1 FSTL1 FTH1 FUBP1 FUCA1 FUCA2 FUS G3BP1 G6PD GAA GALNS GANAB GAPDH GART GATD3 GBA1 GBE1 GCLC GCSH GDF15 GDI1 GDI2 GFPT2 GFRA1 GFUS GGCT GGH GLA GLB1 GLG1 GLO1 GLOD4 GLRX3 GM2A GMDS GMFB GNAS GNB1 GNPDA1 GNS GOLM1 GOT1 GOT2 GPC1 GPD1L GPI GRB2 GRN GSN GSR GSS GSTM3 GSTO1 GSTZ1 GTF2I GYG1 H1-2 H1-5 H3-3A H3C15 H4C1 HADH HAGH HARS1 HDDC2 HDGF HDGFL3 HEBP2 HEXA HEXB HIBADH HINT1 HK1 HLA-A HMGA1 HMGB2 HMGB3 HMGCS1 HMGN1 HMGN2 HNRNPA0 HNRNPA2B1 HNRNPA3 HNRNPAB HNRNPD HNRNPDL HNRNPF HNRNPH1 HNRNPH3 HNRNPK HNRNPL HNRNPM HNRNPR HNRNPU HP1BP3 HPRT1 HSBP1 HSP90AA1 HSP90AB1 HSP90B1 HSPA4 HSPA5 HSPA8 HSPA9 HSPB1 HSPD1 HSPE1 HSPG2 HSPH1 HUWE1 HYOU1 IARS1 IDH1 IDH2 IDI1 IDUA IFI30 IFT25 IGF2 IGFBP2 IGFBP3 IGFBP4 IGFBP5 IGSF3 IL17C ILF2 ILF3 IMPA1 IPO5 IPO7 IPO9 IQGAP1 ISG15 ISOC1 IST1 ISYNA1 ITGB1 ITM2B ITPR3 JPT1 JUP KARS1 KHSRP KIF23 KIF5B KLK11 KLK6 KPNA2 KPNB1 KRT18 KYNU L1CAM LACTB2 LAMA5 LAMB1 LAMC1 LAMP1 LAMP2 LANCL1 LAP3 LASP1 LCN2 LDHA LDHB LDLR LFNG LGALS1 LGALS3 LGALS3BP LGMN LHPP LMAN2 LMNA LMNB1 LMNB2 LOXL2 LRRC59 LRRFIP1 LSM5 LSM8 LSR LTA4H LTBP1 LUM LXN LYPD3 MACROH2A1 MAN1A1 MAN1B1 MAN2A1 MAN2B1 MANBA MANF MAP4 MAPK1 MAPRE1 MARCKS MARCKSL1 MAT2A MAT2B MATR3 MAVS MB MBTPS1 MCM6 MDH1 MDH2 MDK ME1 MGAT5 MIEN1 MIF MINPP1 MIX23 MSN MTPN MUC1 MUC5B MUC6 MYDGF MYH9 MYL6 MYOF NACA NAGA NAGK NAGLU NAMPT NANS NAP1L1 NAP1L4 NARS1 NASP NAXE NCAM2 NCKAP1 NDUFAB1 NECTIN1 NECTIN2 NECTIN4 NEDD8 NEO1 NEU1 NHERF1 NIBAN2 NIF3L1 NIT2 NME1 NOL3 NOTCH2 NPC2 NPEPL1 NPEPPS NPM1 NPM3 NPNT NQO1 NRCAM NRP1 NSFL1C NT5C2 NT5DC1 NUCB1 NUCB2 NUCKS1 NUCLEOLIN NUDC NUDT1 NUDT2 NUDT21 NUDT5 NUMA1 NUTF2 OLA1 OLFML3 OTUB1 OXCT1 P4HB PA2G4 PABPC1 PAFAH1B1 PAFAH1B2 PAFAH1B3 PAICS PAIP1 PAK2 PARK7 PARP1 PAXX PCBD1 PCBP1 PCDH1 PCMT1 PCNA PCP4 PDAP1 PDCD5 PDCD6 PDCD6IP PDE6D PDIA3 PDIA4 PDIA6 PDLIM1 PDLIM5 PDXK PEA15 PEBP1 PEPD PFAS PFDN2 PFDN4 PFDN5 PFDN6 PFKP PFN1 PFN2 PGAM1 PGD PGK1 PGLS PGM1 PGM2 PGM3 PGP PHPT1 PIK3IP1 PIN4 PIP PKM PLA2G15 PLBD2 PLEC PLOD1 PLOD3 PLS1 PLS3 PLXNB2 PNP POLR2H POSTN PPA1 PPA2 PPIA PPIB PPIC PPIE PPIF PPIL1 PPIL3 PPM1G PPP1CA PPP1R14B PPP1R7 PPP2R1A PPP4C PPP5C PPP6C PPT1 PRCP PRDX1 PRDX2 PRDX3 PRDX4 PRDX5 PRDX6 PREP PRKCSH PRMT1 PRMT5 PRMT6 PRPF19 PRSS23 PRSS8 PSAP PSAT1 PSMA1 PSMA2 PSMA3 PSMA4 PSMA5 PSMA6 PSMA7 PSMB1 PSMB2 PSMB3 PSMB4 PSMB5 PSMB6 PSMB7 PSMC3 PSMC5 PSMD1 PSMD11 PSMD2 PSMD5 PSMD6 PSMD7 PSME1 PSME2 PSPH PTBP1 PTGES3 PTGFRN PTGR1 PTK7 PTMA PTMS PTPA PTPRF PTPRG PTPRJ PTPRK PTPRS PUDP PUF60 PVR PXDN PYCARD PYGB PYGL QDPR QNG1 QPRT QSOX1 RAB14 RAB7A RACK1 RAD23A RAD23B RAN RANBP1 RARS1 RBBP4 RBBP7 RBM3 RBM8A RBMX RCC2 RCN1 RDX RMDN1 RNASE4 RNASET2 RNH1 RNPEP RPE RPL10A RPL12 RPL30 RPL7A RPLP1 RPLP2 RPRD1B RPS12 RPS2 RPS21 RPS3 RPSA RRBP1 RSL1D1 RTRAF RUVBL1 S100A11 S100A13 S100A14 S100A16 S100A6 S100P SBDS SCARB2 SCIN SCRIB SCRN1 SDC1 SDC4 SDCBP SDF4 SEC13 SEC23A SELENBP1 SEMA3C SEMA3F SEPHS1 SERBP1 SERPINA1 SERPINA3 SERPINA5 SERPINB1 SERPINB6 SERPINE1 SERPINH1 SEZ6L2 SF3A1 SF3B2 SF3B3 SF3B4 SFN SFPQ SGTA SH3BGRL SH3BGRL3 SHISA5 SHMT1 SHTN1 SKP1 SLC12A2 SLC1A5 SLC39A6 SLC3A2 SLC7A5 SLTM SMARCC2 SMS SND1 SNRPD1 SNRPD2 SNRPD3 SNRPF SOD1 SOD2 SORD SORT1 SPARC SPINT1 SPINT2 SPTAN1 SPTBN1 SRP9 SRSF1 SSB SSBP1 ST14 STARD10 STAT1 STC1 STC2 STIP1 STMN1 STRAP STX12 STX7 SUB1 SUCLG1 SUCLG2 SULF2 SUMO1 SUMO2 SUPT16H SYNCRIP TACSTD2 TAGLN2 TALDO1 TARDBP TARS1 TATDN1 TBCA TCN1 TCP1 TFF1 TFF3 TFG TFPI TFRC TGFBI TIMM8A TIMM9 TIMP1 TIMP2 TKFC TKT TLN1 TMEM132A TMOD3 TMPO TMSB10 TMSB4X TNC TNFRSF12A TNPO1 TPBG TPD52 TPD52L2 TPI1 TPM1 TPM3 TPM4 TPP1 TPR TPT1 TRIM28 TSN TSNAX TUBB TUBB4B TWF2 TXN TXN2 TXNDC17 TXNDC5 TXNL1 TXNRD1 TXNRD2 U2AF2 UBA1 UBE2I UBE2K UBE2L3 UBE2V1 UBFD1 UCHL3 UFM1 UGDH UGP2 ULBP2 UQCRH USP14 USP5 USP7 VAPA VAPB VASN VASP VAT1 VBP1 VCL VCP VEGFA VIM VPS26A VPS35 VTA1 WARS1 WDR1 WDR12 WDR5 XPNPEP1 XPO1 XPOT XRCC5 XRCC6 XRN2 YBX3 YWHAB YWHAE YWHAG YWHAH YWHAQ YWHAZ ZG16B

Column: 41467_2023_39287_MOESM13_ESM.xlsx-Discovery_Basal-like-Gene_names
Genes (1072): AARS1 ABHD14B ABI3BP ABRACL ACAA2 ACAT1 ACAT2 ACLY ACO1 ACO2 ACOT7 ACP1 ACTB ACTG1 ACTL6A ACTN1 ACTN4 ACTR1A ACTR2 ACTR3 ACY1 ACYP1 ADAM10 ADAM8 ADAM9 ADGRG6 ADH5 ADK ADPRS ADSL ADSS2 AEBP1 AGRN AGT AHCY AHNAK AHSA1 AIFM1 AIMP1 AK1 AK2 AKR1A1 AKR1B1 AKR1C1 ALAD ALCAM ALDH1L1 ALDH7A1 ALDH9A1 ALDOA ALDOC ALYREF ANG ANGPT1 ANGPTL4 ANP32A ANP32B ANP32E ANPEP ANXA1 ANXA5 ANXA6 AP1B1 AP2A1 AP2B1 APEH APEX1 APLP2 APP ARCN1 ARHGDIA ARHGDIB ARPC1A ARPC1B ARPC2 ARPC3 ARPC4 ARPC5 ARPC5L ARSA ASAH1 ATIC ATOX1 ATP1A1 ATP1B1 ATP5F1B ATP6AP1 ATRN AXL B2M B4GALT1 B4GALT5 B4GAT1 BAG3 BANF1 BASP1 BCAM BCAT1 BCAT2 BCCIP BCHE BGN BKGD BLMH BLVRA BLVRB BMP1 BOLA2 BPNT1 BSG BTD BTF3 BZW2 C11orf68 C1QBP C1R C1S C3 CA12 CA2 CAB39 CACYBP CALD1 CALM1 CALR CALU CAND1 CANT1 CANX CAP1 CAPG CAPN1 CAPN2 CAPNS1 CAPRIN1 CAPZA1 CAPZA2 CAPZB CAST CAT CBR1 CBX1 CBX3 CBX5 CCDC80 CCN1 CCN2 CCN4 CCT2 CCT3 CCT4 CCT5 CCT6A CCT7 CCT8 CD109 CD248 CD276 CD44 CD59 CD81 CD9 CDC37 CDCP1 CDH13 CDH2 CDV3 CFB CFH CFL1 CFL2 CFP CHI3L1 CHMP3 CHORDC1 CHST11 CIRBP CKB CLIC1 CLIC4 CLSTN1 CLSTN2 CLSTN3 CLTC CLU CMBL CMPK1 CNBP CNDP2 CNN2 CNN3 CNPY2 COCH COL12A1 COL18A1 COL1A1 COL1A2 COL3A1 COL4A1 COL4A2 COL5A1 COL5A2 COL6A1 COL6A2 COL6A3 COL7A1 COL8A1 COPA COPB1 COPB2 COPE COPG1 COPS4 CORO1B CORO1C COTL1 COX6B1 CPA4 CPE CPOX CPPED1 CPQ CPVL CPXM2 CRABP2 CRAT CRIM1 CRK CRKL CRTAP CRYZ CS CSE1L CSF1 CSF2 CSPG4 CSRP1 CST1 CST2 CST3 CST4 CSTB CTBS CTHRC1 CTNNA1 CTNNB1 CTSA CTSB CTSC CTSD CTSL CTSV CTSZ CTTN CUTA CXCL1 CXCL12 CXCL8 CYB5A CYCS CYRIB CZIB DAG1 DARS1 DBI DCN DCPH1 DCTN2 DCTPP1 DDAH1 DDAH2 DDB1 DDX1 DDX21 DEK DENR DHPS DHX15 DKK1 DKK3 DLD DNAJC8 DNAJC9 DNASE2 DNPEP DPP3 DPP7 DPYSL2 DPYSL3 DSC2 DSC3 DSG2 DSTN DUT DYNC1H1 DYNLL2 ECH1 ECHS1 ECI1 ECM1 EDF1 EDIL3 EEF1A2 EEF1B2 EEF1D EEF1G EEF2 EFEMP1 EFEMP2 EFNA5 EFNB2 EGFR EHD1 EHD2 EIF2S2 EIF3A EIF3B EIF3D EIF3F EIF3G EIF3J EIF3L EIF3M EIF4A1 EIF4B EIF4G1 EIF4H EIF5 EIF5B EIF6 ELAVL1 ELOB ELOC EMILIN1 EMILIN2 EML2 ENO1 ENO2 ENOPH1 ENPP1 ENSA EPHA2 EPRS1 ERAP1 ERAP2 ERH ERP29 ERP44 ESD ETF1 EWSR1 EXT1 EXT2 EXTL2 EZR F3 FABP5 FAH FAHD1 FAM120A FAM20C FAM3C FASN FAT1 FBLN1 FBLN7 FBN1 FDPS FEN1 FH FHL1 FKBP10 FKBP1A FKBP2 FKBP3 FKBP4 FLNA FLNB FLNC FN1 FSCN1 FST FSTL1 FSTL3 FTH1 FTL FUBP1 FUCA1 FUCA2 FUS G3BP1 G6PD GAA GALC GALNS GALNT2 GALNT5 GANAB GAPDH GART GAS6 GBA1 GBE1 GCNT2 GCSH GDF15 GDI1 GDI2 GFPT2 GFUS GGCT GGH GLA GLB1 GLG1 GLO1 GLOD4 GLRX GLRX3 GM2A GMFB GNAS GNB1 GNPDA1 GNS GOLM1 GOT1 GOT2 GPC1 GPI GPNMB GPX3 GRB2 GRHPR GRN GRPEL1 GSN GSR GSS GSTM3 GSTO1 GSTP1 GXYLT1 GYG1 H1-2 H4C1 HADH HAGH HARS1 HDGF HEBP2 HEXA HEXB HIBADH HINT1 HK1 HLA-A HLA-B HMCN1 HMGA1 HMGB2 HMGB3 HMGN1 HMGN2 HNRNPA0 HNRNPA2B1 HNRNPA3 HNRNPAB HNRNPD HNRNPDL HNRNPF HNRNPH1 HNRNPH3 HNRNPK HNRNPL HNRNPM HNRNPR HNRNPU HP1BP3 HPRT1 HSP90AA1 HSP90AB1 HSP90B1 HSPA13 HSPA4 HSPA5 HSPA8 HSPA9 HSPB1 HSPD1 HSPE1 HSPG2 HSPH1 HTRA1 HYOU1 IARS1 ICAM1 ICAM2 IDH1 IDI1 IDUA IFI30 IFT25 IGF2 IGF2R IGFBP1 IGFBP3 IGFBP4 IGFBP5 IGFBP6 IGFBP7 IGFBPL1 IL1RAP IL6 IL6ST ILF2 ILF3 IMPA1 INHBA IPO5 IPO7 IPO9 IQGAP1 ISG15 ISOC1 ITGA2 ITGA3 ITGB1 ITGBL1 ITM2B JAG1 JPT1 KARS1 KHSRP KIF5B KISS1 KPNA2 KPNB1 KRT18 KYNU L1CAM LACTB2 LAMA4 LAMA5 LAMB1 LAMB2 LAMB3 LAMC1 LAMC2 LAMP1 LAMP2 LAP3 LASP1 LAYN LCN2 LDHA LDHB LDLR LFNG LGALS1 LGALS3 LGALS3BP LGMN LIF LIPA LMAN2 LMNA LMNB1 LMNB2 LOX LOXL1 LOXL2 LOXL3 LRP1 LRRC59 LRRFIP1 LSM5 LSM8 LTA4H LTBP1 LTBP2 LTBP3 LTBP4 LUM MACROH2A1 MAN1A1 MAN1B1 MAN2A1 MAN2B1 MAN2B2 MANBA MANF MAP1B MAP4 MAPK1 MAPRE1 MARCKS MARCKSL1 MAT2A MAT2B MATN3 MATR3 MBTPS1 MCAM MCM6 MDH1 MDH2 MDK ME1 MET METRNL MFAP2 MFGE8 MGAT2 MGAT5 MIF MINPP1 MMP1 MMP14 MMP2 MRC2 MSLN MSN MTPN MUC5AC MVP MXRA5 MXRA8 MYDGF MYH9 MYL6 MYOF NACA NAGA NAGK NAGLU NAMPT NANS NAP1L1 NAP1L4 NARS1 NASP NAXE NDNF NDUFAB1 NECTIN2 NEDD8 NEU1 NHERF1 NIBAN2 NIF3L1 NIT2 NME1 NMT1 NOTCH2 NPC2 NPEPPS NPM1 NPM3 NQO1 NRP1 NSFL1C NT5E NUCB1 NUCB2 NUCKS1 NUCLEOLIN NUDC NUDCD1 NUDT1 NUDT2 NUDT21 NUDT5 NUMA1 NUTF2 OAF OLA1 OLFML2B OLFML3 OSMR OTUB1 OXCT1 P4HB PA2G4 PABPC1 PACSIN2 PAFAH1B1 PAFAH1B2 PAFAH1B3 PAICS PAIP1 PAK2 PAM PARK7 PARP1 PCBP1 PCMT1 PCNA PCOLCE PDAP1 PDCD5 PDCD6 PDCD6IP PDIA3 PDIA4 PDIA6 PDLIM1 PDLIM5 PDLIM7 PEA15 PEBP1 PEPD PFAS PFDN2 PFDN4 PFDN5 PFDN6 PFKP PFN1 PFN2 PGAM1 PGD PGK1 PGLS PGM1 PGM2 PGM3 PGP PHPT1 PKM PLA2G15 PLAT PLAU PLAUR PLBD2 PLEC PLOD1 PLOD2 PLOD3 PLS3 PLTP PLXNB2 PNP POFUT1 POLR2H POSTN PPA1 PPA2 PPAT PPIA PPIB PPIC PPIE PPIF PPIL1 PPIL3 PPM1G PPP1CA PPP1R14B PPP1R7 PPP2R1A PPP4C PPP5C PPT1 PPT2 PRCP PRDX1 PRDX2 PRDX3 PRDX4 PRDX5 PRDX6 PREP PRKCSH PRMT1 PRNP PROCR PRPF19 PRSS23 PSAP PSAT1 PSG4 PSMA1 PSMA2 PSMA3 PSMA4 PSMA5 PSMA6 PSMA7 PSMB1 PSMB10 PSMB2 PSMB3 PSMB4 PSMB5 PSMB6 PSMB7 PSMB8 PSMB9 PSMC2 PSMC5 PSMD1 PSMD11 PSMD2 PSMD5 PSMD7 PSME1 PSME2 PSPH PTBP1 PTGES3 PTGFRN PTGR1 PTK7 PTMA PTMS PTN PTPA PTPRF PTPRG PTPRJ PTPRK PTPRS PTX3 PUDP PUF60 PVR PXDN PYGB PYGL QDPR QNG1 QPCT QSOX1 QSOX2 RAB14 RAB7A RACK1 RAD23A RAD23B RAN RANBP1 RARS1 RBBP4 RBBP7 RBM8A RBMX RCC2 RCN1 RDX RGMB RMDN1 RNASE4 RNASET2 RNH1 RNPEP RPL10A RPL12 RPL13 RPL14 RPL18 RPL27 RPL3 RPL30 RPL4 RPL7 RPL7A RPLP1 RPLP2 RPRD1B RPS12 RPS18 RPS2 RPS21 RPS24 RPS25 RPS3 RPS3A RPS4X RPS5 RPS7 RPS8 RPSA RRBP1 RSU1 RTRAF RUVBL1 S100A11 S100A13 S100A16 S100A4 S100A6 SBDS SCPEP1 SCRN1 SDC1 SDC4 SDCBP SDF4 SEC13 SEC23A SELENBP1 SEMA3C SEMA7A SEPHS1 SERBP1 SERPINA1 SERPINB1 SERPINB2 SERPINB6 SERPINB9 SERPINE1 SERPINE2 SERPINH1 SEZ6L2 SF3A1 SF3B2 SF3B3 SF3B4 SFN SFPQ SFRP2 SGTA SH3BGRL SH3BGRL3 SHISA5 SKP1 SLC1A5 SLC2A1 SLC3A2 SLC7A5 SMS SND1 SNRPA SNRPD1 SNRPD2 SNRPD3 SNRPF SOD1 SOD2 SOD3 SORD SORT1 SPARC SPINT2 SPOCK1 SPTAN1 SPTBN1 SRGN SRI SRP9 SRPX SSB SSBP1 SSC5D SSRP1 STC1 STC2 STIP1 STMN1 STRAP STX7 SUB1 SULF1 SUMF2 SUMO1 SUMO2 SUPT16H SYNCRIP TAGLN TAGLN2 TALDO1 TARS1 TATDN1 TBCA TCP1 TFG TFPI TFRC TGFB1 TGFB2 TGFBI TGM2 THOP1 THY1 TIMM8A TIMM9 TIMP1 TIMP2 TIMP3 TINAGL1 TKT TLN1 TMEM132A TMOD3 TMPO TMSB10 TMSB4X TNC TNFRSF12A TNFRSF21 TNPO1 TOR1B TPBG TPD52 TPD52L2 TPI1 TPM1 TPM3 TPM4 TPP1 TPR TPT1 TRIM28 TSN TSNAX TUBB TUBB4B TWF2 TWSG1 TXN TXN2 TXNDC12 TXNDC17 TXNDC5 TXNL1 TXNRD1 U2AF2 UAP1 UBA1 UBE2I UBE2K UBE2L3 UBE2M UBE2V1 UBXN1 UCHL3 UFM1 UGDH UGP2 ULBP2 UQCRH UROD USP14 USP5 VAPA VAPB VASN VASP VAT1 VBP1 VCAN VCL VCP VEGFA VEGFC VIM VPS26A VPS35 WARS1 WDR1 WDR5 XRCC5 XRCC6 YBX3 YWHAB YWHAE YWHAG YWHAH YWHAQ YWHAZ ZG16B

Column: 41467_2023_39287_MOESM13_ESM.xlsx-Discovery_BT474-Gene_names
Genes (709): AARS1 ABRACL ACLY ACO2 ACP1 ACTG1 ACTN1 ACTN4 ACTR2 ACTR3 ACY1 ACYP1 ADAM10 ADH5 ADIRF ADSS2 AGR2 AHCY AHNAK AHSA1 AIFM1 AIMP1 AK1 AK2 AKR1A1 ALAD ALCAM ALDH1L1 ALDH2 ALDH7A1 ALDH9A1 ALDOA ALYREF ANG ANP32A ANP32B ANXA6 AP1B1 AP2A1 APEH APEX1 APLP2 APP ARCN1 ARHGDIA ARPC1B ARPC2 ARPC3 ARPC4 ARPC5L ARRDC1 ASAH1 ATIC ATOX1 ATP1A1 ATP1B1 ATP5F1B ATRN B2M B4GALT1 BANF1 BASP1 BCAM BCAS1 BCAT2 BKGD BLMH BLVRA BLVRB BPNT1 BTD BTF3 C1QBP CA12 CA2 CAB39 CACYBP CALM1 CALML5 CALR CALU CAND1 CANT1 CANX CAP1 CAPN1 CAPNS1 CAPRIN1 CAPZA1 CAPZA2 CAPZB CAST CAT CBX3 CBX5 CCN1 CCT2 CCT3 CCT4 CCT5 CCT6A CCT7 CCT8 CD276 CD44 CD59 CD81 CD9 CDC37 CDH1 CDV3 CFL1 CHMP4A CIRBP CKMT1A CLIC1 CLSTN1 CLSTN2 CLSTN3 CLTB CLTC CLU CMBL CMPK1 CNBP CNDP2 CNPY2 COL12A1 COL1A1 COL1A2 COL5A2 COL6A1 COL6A3 COMT COPE CORO1B COX17 COX6B1 CPSF6 CRABP2 CRAT CRIP2 CRK CRKL CRYZ CS CSE1L CSRP1 CST1 CST3 CST4 CSTB CTNNA1 CTNNB1 CTNND1 CTSA CTSB CTSC CTSD CTSL CTSV CTSZ CTTN CUTA CX3CL1 CYB5A CYCS DAG1 DBI DBNL DCPH1 DCTN2 DCTPP1 DDAH1 DDAH2 DDB1 DDR1 DDX21 DENR DHX15 DLD DNASE2 DNPEP DPP3 DPP7 DSC2 DSG2 DSTN DUT DYNLL2 ECH1 ECI1 ECM1 EEF1A2 EEF1B2 EEF1D EEF1G EEF2 EFNA1 EFNB2 EHD1 EIF3B EIF3G EIF3J EIF4A1 EIF4B EIF4G1 EIF4H EIF6 ELAVL1 ELOB EML2 ENO1 ENO2 ENOPH1 ENSA EPCAM ERBB2 ERH ERP29 EWSR1 EZR F11R FAH FAHD1 FAM3B FASN FBLN1 FBP1 FDPS FH FKBP1A FKBP2 FKBP3 FKBP4 FLNA FLNB FN1 FREM2 FSCN1 FSTL1 FTH1 FUBP1 FUCA1 FUCA2 FUS G6PD GAA GALNS GANAB GAPDH GART GATD3 GBA1 GCSH GDI1 GDI2 GFPT2 GFUS GGCT GGH GLG1 GLO1 GLOD4 GMDS GMFB GNA13 GNB1 GNPDA1 GNS GOLM1 GOT1 GOT2 GPI GRB2 GRN GSN GSR GSS GSTO1 GYG1 H1-2 H1-5 H3-3A H4C1 HADH HAGH HARS1 HDGF HDGFL3 HEBP2 HEXA HEXB HIBADH HINT1 HK1 HLA-A HMGA1 HMGB2 HMGB3 HMGCS1 HMGN1 HMGN2 HNRNPA0 HNRNPA2B1 HNRNPA3 HNRNPAB HNRNPD HNRNPDL HNRNPF HNRNPH1 HNRNPH3 HNRNPK HNRNPL HNRNPM HNRNPR HNRNPU HP1BP3 HPRT1 HSP90AA1 HSP90AB1 HSP90B1 HSPA4 HSPA5 HSPA8 HSPA9 HSPB1 HSPD1 HSPE1 HSPH1 HYOU1 IDH1 IDH2 IDI1 IFI30 IFT25 IGF2 IGFBP2 IGFBP3 IGFBP4 IGFBP5 ILF2 ILF3 IQGAP1 ISOC1 ITGA3 ITGB1 ITM2B JPT1 JUP KARS1 KHSRP KPNB1 KRT18 LAMP1 LAMP2 LAP3 LASP1 LDHA LDHB LDLR LGALS3 LGALS3BP LGMN LMAN2 LMNA LMNB1 LRRC59 LRRFIP1 LSM5 LSR LTA4H LUM LXN LYPD3 MAN2A1 MAN2B1 MANBA MANF MAP4 MAPRE1 MARCKS MARCKSL1 MAT2A MATR3 MB MDH1 MDH2 MDK ME1 MIEN1 MIF MIX23 MSN MTPN MUC5B MUC6 MXRA5 MYDGF MYH14 MYH9 MYL6 NACA NAGA NAGK NAGLU NAMPT NANS NAP1L1 NAP1L4 NARS1 NASP NAXE NECTIN1 NEDD8 NEO1 NEU1 NHERF1 NIBAN2 NIF3L1 NME1 NPC2 NPEPL1 NPEPPS NPM1 NPM3 NQO1 NRCAM NRP1 NSFL1C NUCB2 NUCKS1 NUCLEOLIN NUDC NUDT1 NUDT21 NUDT5 NUTF2 OLA1 OTUB1 OXCT1 P4HB PA2G4 PABPC1 PACSIN2 PAFAH1B1 PAICS PAIP1 PAK2 PARK7 PARP1 PCBP1 PCMT1 PCNA PDAP1 PDCD5 PDCD6 PDCD6IP PDIA3 PDIA4 PDIA6 PDLIM1 PDXK PEBP1 PEPD PFAS PFDN2 PFDN4 PFDN5 PFDN6 PFN1 PGAM1 PGD PGK1 PGLS PGM1 PGM2 PGM3 PHPT1 PIK3IP1 PIP PKM PLBD2 PLEC PLOD1 PLXNB2 PNP POLR2H POSTN PPA1 PPA2 PPIA PPIB PPIE PPIF PPIL1 PPP1CA PPP1R14B PPP1R7 PPP2R1A PPP4C PPP5C PPT1 PRCP PRDX1 PRDX2 PRDX3 PRDX4 PRDX5 PRDX6 PREP PRKCSH PRMT1 PRPF19 PRSS23 PSAP PSAT1 PSMA1 PSMA2 PSMA3 PSMA4 PSMA5 PSMA6 PSMA7 PSMB1 PSMB2 PSMB3 PSMB4 PSMB5 PSMB6 PSMB7 PSMD1 PSMD5 PSMD6 PSME1 PSME2 PSPH PTBP1 PTGES3 PTGFRN PTGR1 PTK7 PTMA PTMS PTPA PTPRF PTPRG PTPRK PVR PXDN PYGB QDPR QSOX1 RAB14 RAB7A RACK1 RAD23B RALA RAN RANBP1 RBBP4 RBBP7 RBM3 RBM8A RBMX RCC2 RCN1 RDX RNASE4 RNASET2 RNH1 RNPEP RPL10A RPL12 RPL30 RPL7A RPLP1 RPLP2 RPS12 RPS3 RPSA RRBP1 RSL1D1 S100A11 S100A13 S100A14 S100A16 S100A6 SCARB2 SCRN1 SDC1 SDCBP SDF4 SEC13 SELENBP1 SERBP1 SERPINA1 SERPINA3 SERPINB6 SERPINH1 SF3B2 SF3B3 SF3B4 SFN SFPQ SH3BGRL SH3BGRL3 SKP1 SLC1A5 SLC3A2 SMS SNRPD1 SNRPD2 SNRPD3 SNRPF SOD1 SOD2 SORD SPARC SPINT1 SPINT2 SPTAN1 SPTBN1 SRP9 SSB SSBP1 ST14 STARD10 STC2 STIP1 STMN1 STRAP STX7 SUB1 SUCLG2 SUMO1 SUMO2 SUPT16H SYNCRIP TAGLN2 TALDO1 TARS1 TATDN1 TBCA TCN1 TCP1 TFF1 TFF3 TFRC TGFBI TIMM8A TKFC TKT TLN1 TMPO TMSB10 TMSB4X TNC TNFRSF12A TPD52 TPI1 TPM1 TPM3 TPM4 TPP1 TPR TPT1 TRIM28 TSN TSTD1 TUBB TUBB4B TXN TXN2 TXNDC17 TXNDC5 TXNL1 TXNRD1 TXNRD2 UBA1 UBE2I UBE2K UBE2L3 UBE2V1 UCHL3 UGDH UGP2 UQCRH USP14 VAPA VAPB VASN VCL VCP VEGFA VNN1 VPS26A VPS35 WARS1 WDR1 WDR5 XRCC5 XRCC6 YBX3 YWHAB YWHAE YWHAG YWHAQ YWHAZ

Column: 41467_2023_39287_MOESM13_ESM.xlsx-Discovery_MCF7-Gene_names
Genes (1039): AARS1 ABAT ABHD14B ABI1 ABRACL ACAT2 ACLY ACO1 ACO2 ACOT7 ACP1 ACTB ACTG1 ACTL6A ACTN1 ACTN4 ACTR1A ACTR2 ACTR3 ACY1 ACYP1 ADAM10 ADAM9 ADGRG6 ADH5 ADIRF ADK ADSS2 AGR2 AGRN AHCY AHNAK AHSA1 AIFM1 AIMP1 AK1 AK2 AKR1A1 AKR1C1 AKR1C2 ALAD ALCAM ALDH1L1 ALDH9A1 ALDOA ALDOC ALYREF ANG ANGPTL4 ANP32A ANP32B ANP32E ANXA6 AP1B1 AP1G1 AP1M2 AP2A1 AP2B1 APEH APEX1 APLP2 APOD APP ARCN1 ARHGDIA ARPC1A ARPC1B ARPC2 ARPC3 ARPC4 ARPC5 ARPC5L ARPP19 ARRDC1 ASAH1 ASL ASNS ATIC ATOX1 ATP1A1 ATP1B1 ATP5F1B ATP6AP1 ATRN AZGP1 B2M B4GALT1 B4GAT1 BAG3 BAMBI BANF1 BASP1 BCAM BCAS1 BCCIP BID BKGD BLMH BLVRA BLVRB BOLA2 BPNT1 BSG BTD BTF3 BTF3L4 BZW1 BZW2 C1QBP C3 CA12 CA2 CAB39 CACYBP CALM1 CALML5 CALR CALU CAND1 CANT1 CANX CAP1 CAPG CAPN1 CAPNS1 CAPRIN1 CAPZA1 CAPZA2 CAPZB CARHSP1 CAST CAT CBR1 CBS CBX1 CBX3 CBX5 CCDC6 CCN1 CCN5 CCS CCT2 CCT3 CCT4 CCT5 CCT6A CCT7 CCT8 CD109 CD276 CD44 CD59 CD81 CD9 CDC37 CDC42 CDH1 CDH3 CDV3 CELSR2 CFB CFDP1 CFL1 CFL2 CHMP3 CHMP4A CHORDC1 CIRBP CKMT1A CLIC1 CLIC4 CLSTN1 CLSTN2 CLSTN3 CLTB CLTC CLU CMBL CMPK1 CNBP CNDP2 CNPY2 COCH COL12A1 COL18A1 COL1A1 COL1A2 COL3A1 COL5A1 COL5A2 COL6A1 COL6A3 COMT COPA COPB1 COPB2 COPE COPG1 COPS4 CORO1B CORO1C COTL1 COX17 COX6B1 CPE CPOX CPPED1 CPSF6 CRABP2 CRIP2 CRK CRKL CRYZ CS CSE1L CSRP1 CST3 CSTB CTNNA1 CTNNB1 CTSA CTSB CTSC CTSD CTSL CTSV CTSZ CTTN CUL1 CUTA CXCL12 CYB5A CYCS CYRIB CZIB DAG1 DARS1 DBI DBN1 DBNL DCN DCPH1 DCPS DCTN2 DCTPP1 DCUN1D1 DCXR DDAH1 DDAH2 DDB1 DDB2 DDR1 DDX1 DDX21 DEK DENR DHX15 DIAPH1 DKK1 DLD DLG1 DNAJC8 DNAJC9 DNASE2 DNPEP DNPH1 DPP3 DPP7 DPY30 DPYSL2 DSG2 DSP DSTN DUT DYNC1H1 DYNLL2 ECH1 ECHS1 ECI1 ECM1 EDF1 EEF1A2 EEF1B2 EEF1D EEF1E1 EEF1G EEF2 EFEMP1 EFNA1 EFNB2 EHD1 EIF1 EIF2S1 EIF2S2 EIF3B EIF3D EIF3F EIF3G EIF3J EIF3L EIF3M EIF4A1 EIF4B EIF4G1 EIF4H EIF5 EIF5B EIF6 ELAVL1 ELOB ELOC EMD EML2 ENO1 ENO2 ENOPH1 ENSA EPCAM EPPK1 EPRS1 ERAP1 ERBB2 ERBB3 ERH ERP29 ERP44 ESD ETF1 EWSR1 EZR F11R FABP5 FAH FAHD1 FAM120A FAM3C FASN FAT1 FBLN1 FBP1 FDPS FEN1 FH FKBP1A FKBP2 FKBP3 FKBP4 FLNA FLNB FN1 FREM2 FSCN1 FTH1 FUBP1 FUCA1 FUCA2 FUS G3BP1 G6PD GAA GALNS GALNT2 GALNT6 GANAB GAPDH GART GATD3 GBA1 GBE1 GCLC GCSH GDF15 GDI1 GDI2 GFPT2 GFRA1 GFUS GGCT GGH GLA GLB1 GLG1 GLO1 GLOD4 GLRX GLRX3 GM2A GMDS GMFB GNAS GNB1 GNPDA1 GNS GOLM1 GOT1 GOT2 GPC1 GPD1L GPI GRB2 GRHPR GRN GSN GSR GSS GSTM3 GSTO1 GSTZ1 GTF2I GYG1 H1-2 H1-5 H3-3A H3C15 H4C1 HADH HAGH HARS1 HDDC2 HDGF HDGFL3 HEBP1 HEBP2 HEXA HEXB HIBADH HINT1 HK1 HLA-A HMBS HMCN1 HMGA1 HMGB2 HMGB3 HMGCS1 HMGN1 HMGN2 HNRNPA0 HNRNPA2B1 HNRNPA3 HNRNPAB HNRNPD HNRNPDL HNRNPF HNRNPH1 HNRNPH3 HNRNPK HNRNPL HNRNPM HNRNPR HNRNPU HP1BP3 HPRT1 HSBP1 HSP90AA1 HSP90AB1 HSP90B1 HSPA4 HSPA5 HSPA8 HSPA9 HSPB1 HSPD1 HSPE1 HSPG2 HSPH1 HUWE1 HYOU1 IARS1 ICAM1 IDH1 IDH2 IDI1 IDUA IFI30 IFT25 IGF2 IGFBP2 IGFBP3 IGFBP4 IGFBP5 IGSF3 IL17C IL1RAP ILF2 ILF3 IMPA1 IPO5 IPO7 IPO9 IQGAP1 ISG15 ISOC1 IST1 ISYNA1 ITGA2 ITGB1 ITM2B ITPR3 JPT1 JUP KARS1 KHSRP KIF23 KIF5B KLK11 KLK6 KPNA2 KPNA4 KPNB1 KRT18 KYNU L1CAM LACTB2 LAMA5 LAMB1 LAMB2 LAMC1 LAMP1 LAMP2 LANCL1 LAP3 LASP1 LCN2 LDHA LFNG LGALS1 LGALS3 LGALS3BP LGMN LHPP LIPA LMAN2 LMNA LMNB1 LMNB2 LOXL2 LRG1 LRRC59 LRRFIP1 LSM3 LSM5 LSM8 LSR LTA4H LTBP1 LUM LXN LYPD3 LZIC MACROH2A1 MAN1A1 MAN1B1 MAN2A1 MAN2B1 MANBA MANF MAP4 MAPK1 MAPRE1 MARCKS MARCKSL1 MAT2A MAT2B MATR3 MAVS MB MBTPS1 MCM3 MCM6 MDH1 MDH2 MDK ME1 METRNL MGAT5 MIEN1 MIF MINPP1 MIX23 MSN MTPN MUC1 MUC5B MYDGF MYH9 MYL6 MYOF NACA NAGA NAGK NAGLU NAMPT NANS NAP1L1 NAP1L4 NARS1 NASP NAXE NCAM2 NCKAP1 NDUFAB1 NECTIN1 NECTIN2 NECTIN4 NEDD8 NEO1 NEU1 NHERF1 NIBAN2 NIF3L1 NIT2 NME1 NOL3 NOTCH2 NPC2 NPEPL1 NPEPPS NPM1 NPM3 NPNT NQO1 NRCAM NRP1 NSFL1C NT5C2 NT5DC1 NUCB1 NUCB2 NUCKS1 NUCLEOLIN NUDC NUDCD1 NUDT1 NUDT2 NUDT21 NUDT5 NUMA1 NUTF2 OLA1 OLFML3 OSMR OTUB1 P4HB PA2G4 PABPC1 PAFAH1B1 PAFAH1B2 PAFAH1B3 PAICS PAIP1 PAK2 PAM PARK7 PARP1 PAXX PCBD1 PCBP1 PCDH1 PCMT1 PCNA PCP4 PDAP1 PDCD5 PDCD6 PDCD6IP PDE6D PDIA3 PDIA4 PDIA6 PDLIM1 PDLIM5 PDXK PEA15 PEBP1 PEPD PFAS PFDN2 PFDN4 PFDN5 PFDN6 PFKL PFKP PFN1 PFN2 PGAM1 PGD PGK1 PGLS PGM1 PGM2 PGM3 PGP PHGDH PHPT1 PIK3IP1 PIN4 PKM PLA2G15 PLBD2 PLEC PLIN3 PLOD1 PLOD3 PLS1 PLS3 PNP PODXL POLR2H POSTN PPA1 PPA2 PPAT PPIA PPIB PPIC PPIE PPIF PPIL1 PPIL3 PPM1G PPP1CA PPP1R14B PPP1R7 PPP2R1A PPP4C PPP5C PPP6C PPT1 PRCP PRDX1 PRDX2 PRDX3 PRDX4 PRDX5 PRDX6 PREP PRKCSH PRMT1 PRMT5 PRMT6 PROCR PRPF19 PRSS22 PRSS23 PRSS8 PSAP PSMA1 PSMA2 PSMA3 PSMA4 PSMA5 PSMA6 PSMA7 PSMB1 PSMB2 PSMB3 PSMB4 PSMB5 PSMB6 PSMB7 PSMC1 PSMC2 PSMC3 PSMC5 PSMC6 PSMD1 PSMD11 PSMD2 PSMD5 PSMD6 PSMD7 PSME1 PSME2 PSPC1 PTBP1 PTGES3 PTGFRN PTGR1 PTK7 PTMA PTMS PTPA PTPRF PTPRG PTPRJ PTPRK PTPRS PUDP PUF60 PVR PXDN PYCARD PYGB PYGL QDPR QNG1 QPRT QSOX1 RAB14 RAB2A RAB7A RACK1 RAD23A RAD23B RAN RANBP1 RARS1 RBBP4 RBBP7 RBM3 RBM8A RBMX RCC2 RCN1 RDX RIDA RMDN1 RNASE4 RNASET2 RNH1 RNPEP RPA2 RPE RPL10A RPL12 RPL30 RPL4 RPL7 RPLP1 RPLP2 RPRD1B RPS12 RPS2 RPS21 RPS3 RPSA RRBP1 RSL1D1 RSU1 RTRAF RUVBL1 S100A11 S100A13 S100A14 S100A16 S100A6 S100P SAE1 SBDS SCIN SCRIB SCRN1 SDC1 SDC4 SDCBP SDF4 SEC13 SEC22B SEC23A SEC31A SELENBP1 SEMA3C SEMA3F SEMA4C SEPHS1 SERBP1 SERPINA1 SERPINA3 SERPINA5 SERPINB1 SERPINB6 SERPINE1 SERPINH1 SEZ6L2 SF3A1 SF3B2 SF3B3 SF3B4 SFN SFPQ SGTA SH3BGRL SH3BGRL3 SHISA5 SHMT1 SHTN1 SKP1 SLC12A2 SLC1A5 SLC39A6 SLC3A2 SLC7A5 SLTM SMARCC2 SMS SND1 SNRPD1 SNRPD2 SNRPD3 SNRPF SOD1 SOD2 SORD SORT1 SPARC SPINT1 SPINT2 SPTAN1 SPTBN1 SRI SRP9 SRSF1 SSB SSBP1 ST14 STARD10 STAT1 STC1 STC2 STIP1 STMN1 STRAP STX12 STX7 SUB1 SUCLG1 SUCLG2 SULF2 SUMO1 SUMO2 SUMO3 SUPT16H SYNCRIP TACSTD2 TAGLN2 TALDO1 TARDBP TARS1 TATDN1 TBCA TCP1 TFF1 TFF3 TFG TFPI TFRC TGFBI TIMM8A TIMM9 TIMP1 TIMP2 TKFC TKT TLN1 TMEM132A TMOD3 TMPO TMSB10 TMSB4X TNFRSF12A TNPO1 TOP1 TPBG TPD52 TPD52L2 TPI1 TPM1 TPM3 TPM4 TPP1 TPR TPT1 TRIM28 TSN TSNAX TSPAN14 TUBB TUBB4B TWF1 TWF2 TXN TXN2 TXNDC12 TXNDC17 TXNDC5 TXNL1 TXNRD1 U2AF2 UBA1 UBE2A UBE2I UBE2K UBE2L3 UBE2V1 UBFD1 UBXN1 UCHL3 UFM1 UGDH UGP2 ULBP2 UQCRH UROD USP14 USP5 USP7 VAPA VAPB VASN VASP VAT1 VBP1 VCL VCP VEGFA VIM VPS26A VPS29 VPS35 VTA1 WARS1 WDR1 WDR12 WDR5 XPNPEP1 XPO1 XPOT XRCC5 XRCC6 XRN2 YBX3 YWHAB YWHAE YWHAG YWHAH YWHAQ YWHAZ ZG16B

Column: 41467_2023_39287_MOESM13_ESM.xlsx-Discovery_HS578T-Gene_names
Genes (920): AARS1 ABHD14B ABI3BP ABRACL ACAA2 ACAT1 ACAT2 ACLY ACO1 ACO2 ACOT7 ACP1 ACTB ACTG1 ACTL6A ACTN1 ACTN4 ACTR1A ACTR2 ACTR3 ACY1 ACYP1 ADAM9 ADAMTS12 ADH5 ADK ADPRS ADSL ADSS2 AEBP1 AGRN AGT AHCY AHNAK AHSA1 AIFM1 AIMP1 AK1 AK2 AKR1A1 AKR1B1 AKR1C1 ALAD ALCAM ALDH1L1 ALDH9A1 ALDOA ALDOC ALYREF ANG ANGPT1 ANGPTL4 ANP32A ANP32B ANP32E ANPEP ANXA1 ANXA6 AP1B1 AP2A1 AP2B1 APEH APEX1 APLP2 APP ARCN1 ARHGDIA ARPC1B ARPC2 ARPC3 ARPC4 ARPC5 ARSA ASAH1 ATIC ATOX1 ATP1A1 ATP5F1B ATP6AP1 ATRN AXL B2M B4GALT1 B4GALT5 B4GAT1 BAG3 BANF1 BASP1 BCAM BCAT1 BCCIP BCHE BGN BLMH BLVRA BLVRB BMP1 BOLA2 BPNT1 BSG BTD BTF3 BZW2 C1QBP C1R C1S C3 CA12 CAB39 CACYBP CALD1 CALM1 CALR CALU CAND1 CANT1 CANX CAP1 CAPG CAPN1 CAPN2 CAPNS1 CAPRIN1 CAPZA1 CAPZA2 CAPZB CAST CAT CBR1 CBX1 CBX3 CBX5 CCDC80 CCN1 CCN2 CCN4 CCT2 CCT3 CCT4 CCT5 CCT6A CCT7 CCT8 CD109 CD248 CD276 CD44 CD59 CD81 CDC37 CDH13 CDH2 CDV3 CFB CFH CFL1 CFL2 CHI3L1 CHORDC1 CIRBP CLIC1 CLIC4 CLN5 CLSTN1 CLSTN2 CLTC CLU CMBL CMPK1 CNBP CNDP2 CNN2 CNN3 CNPY2 COCH COL12A1 COL18A1 COL1A1 COL1A2 COL3A1 COL4A1 COL4A2 COL5A1 COL5A2 COL5A3 COL6A1 COL6A2 COL6A3 COL7A1 COL8A1 COPA COPE COPG1 COPS4 CORO1B CORO1C COTL1 COX6B1 CPA4 CPE CPOX CPPED1 CPQ CPXM2 CRIM1 CRK CRKL CRTAP CRYZ CS CSE1L CSF1 CSPG4 CSRP1 CST3 CSTB CTBS CTHRC1 CTNNA1 CTNNB1 CTSA CTSB CTSC CTSD CTSL CTSZ CTTN CUTA CXCL12 CXCL8 CYCS CYRIB CZIB DAG1 DBI DCN DCPH1 DCTN2 DDAH1 DDAH2 DDB1 DENR DKK1 DKK3 DLD DNAJC8 DNASE2 DNPEP DPP3 DPP7 DPYSL2 DPYSL3 DSC3 DSG2 DSTN DUT DYNC1H1 DYNLL2 ECH1 ECHS1 ECM1 EDF1 EDIL3 EDN1 EEF1B2 EEF1D EEF1G EEF2 EFEMP1 EFEMP2 EFNA5 EGFR EHD1 EHD2 EIF2A EIF2S2 EIF3B EIF3D EIF3G EIF3J EIF3M EIF4A1 EIF4B EIF4G1 EIF4H EIF5B EIF6 ELAVL1 ELOB EMILIN1 EMILIN2 ENO1 ENO2 ENOPH1 ENSA EPRS1 ERAP1 ERAP2 ERH ERP29 ERP44 ESD ETF1 EWSR1 EXT1 EXT2 EXTL2 EZR FABP5 FAH FAHD1 FAM20C FAM3C FASN FAT1 FBLN1 FBLN7 FBN1 FDPS FEN1 FH FHL1 FKBP10 FKBP1A FKBP2 FKBP3 FKBP4 FLNA FLNB FLNC FN1 FSCN1 FST FSTL1 FSTL3 FTH1 FTL FUBP1 FUCA1 FUCA2 FUS G3BP1 G6PD GALNS GALNT2 GALNT5 GANAB GAPDH GART GAS6 GBA1 GBE1 GCSH GDI1 GDI2 GFPT2 GFUS GGCT GGH GLA GLB1 GLG1 GLO1 GLOD4 GLRX GLRX3 GMFB GNB1 GNPDA1 GNS GOLM1 GOT1 GOT2 GPC1 GPI GPNMB GRB2 GRHPR GRN GSN GSR GSS GSTO1 GSTP1 GYG1 H1-2 H3-3A H4C1 HADH HARS1 HDGF HEBP2 HEXA HEXB HIBADH HINT1 HK1 HLA-A HLA-B HMCN1 HMGA1 HMGB2 HMGB3 HMGN1 HMGN2 HNRNPA0 HNRNPA2B1 HNRNPA3 HNRNPAB HNRNPD HNRNPF HNRNPH1 HNRNPH3 HNRNPK HNRNPR HNRNPU HPRT1 HSBP1 HSP90AA1 HSP90AB1 HSP90B1 HSPA13 HSPA4 HSPA5 HSPA8 HSPA9 HSPB1 HSPD1 HSPE1 HSPG2 HSPH1 HTRA1 HYOU1 ICAM1 IDH1 IDI1 IDUA IFI30 IFT25 IGF2 IGF2R IGFBP1 IGFBP3 IGFBP4 IGFBP5 IGFBP6 IGFBP7 IL1RAP IL6 IL6ST ILF2 ILF3 IMPA1 INHBA IPO5 IPO7 IQGAP1 ITGA2 ITGA3 ITGB1 ITGBL1 ITM2B JAG1 JPT1 KARS1 KHSRP KPNA2 KPNB1 KRT18 L1CAM LAMA4 LAMA5 LAMB1 LAMB2 LAMB3 LAMC1 LAMC2 LAMP1 LAMP2 LAP3 LASP1 LDHA LDHB LDLR LGALS1 LGALS3 LGALS3BP LGMN LIPA LMAN2 LMNA LMNB1 LMNB2 LOX LOXL1 LOXL2 LOXL3 LRP1 LRRC59 LTA4H LTBP1 LTBP2 LTBP3 LUM MACROH2A1 MAN1A1 MAN1B1 MAN2A1 MAN2B1 MAN2B2 MANBA MANF MAP1B MAP4 MAPK1 MAPRE1 MARCKS MAT2A MAT2B MATN3 MATR3 MBTPS1 MCAM MCM6 MDH1 MDH2 MDK ME1 MET METRNL MFAP2 MFGE8 MGAT5 MIF MMP2 MRC2 MSN MTPN MVP MXRA5 MXRA8 MYDGF MYH9 MYL6 MYOF NACA NAGA NAGK NAGLU NAMPT NAP1L1 NARS1 NASP NAXE NDNF NDUFAB1 NECTIN2 NEDD8 NEU1 NIBAN2 NID2 NIF3L1 NIT2 NME1 NPC2 NPEPPS NPM1 NPM3 NQO1 NRP1 NSFL1C NT5E NUCB1 NUCKS1 NUCLEOLIN NUDC NUDT1 NUDT21 NUDT5 NUMA1 NUTF2 OAF OLA1 OLFML2B OLFML3 OSMR OTUB1 OXCT1 P4HB PA2G4 PABPC1 PAFAH1B1 PAFAH1B3 PAICS PAK2 PAM PARK7 PCBP1 PCMT1 PCNA PCOLCE PDAP1 PDCD5 PDCD6IP PDGFRB PDIA3 PDIA4 PDIA6 PDLIM1 PDLIM5 PDLIM7 PEA15 PEBP1 PEPD PFAS PFDN2 PFDN4 PFDN5 PFKP PFN1 PFN2 PGAM1 PGD PGK1 PGLS PGM1 PGM2 PGM3 PGP PHPT1 PKM PLA2G15 PLAT PLAU PLAUR PLBD2 PLEC PLOD1 PLOD2 PLOD3 PLS3 PLTP PLXNB2 PNP POFUT1 POLR2H POSTN PPA1 PPIA PPIB PPIC PPIF PPIL1 PPP1CA PPP1R14B PPP2R1A PPP5C PPT1 PRCP PRDX1 PRDX2 PRDX3 PRDX4 PRDX5 PRDX6 PREP PRKCSH PRMT1 PRNP PROCR PRPF19 PRSS23 PSAP PSAT1 PSG4 PSMA1 PSMA2 PSMA3 PSMA4 PSMA5 PSMA6 PSMA7 PSMB1 PSMB10 PSMB2 PSMB3 PSMB4 PSMB5 PSMB6 PSMB7 PSMB8 PSMB9 PSMD1 PSMD2 PSME1 PSME2 PSPH PTBP1 PTGES3 PTGFRN PTGR1 PTK7 PTMA PTMS PTN PTPA PTPRF PTPRG PTPRJ PTPRK PTX3 PUF60 PVR PXDN PYGB PYGL QDPR QSOX1 QSOX2 RAB2A RAB7A RACK1 RAD23B RAN RANBP1 RARS1 RBBP4 RBBP7 RBMX RCC2 RCN1 RDX RNASE4 RNASET2 RNH1 RNPEP RPL10A RPL12 RPL13 RPL14 RPL18 RPL27 RPL3 RPL30 RPL35 RPL4 RPL7 RPL7A RPLP1 RPLP2 RPS12 RPS18 RPS2 RPS21 RPS24 RPS25 RPS3 RPS3A RPS4X RPS5 RPS7 RPS8 RPSA RRBP1 RSU1 RTRAF S100A11 S100A13 S100A16 S100A4 S100A6 SBDS SCPEP1 SCRN1 SDC1 SDC4 SDCBP SDF4 SEC13 SEC23A SEMA7A SEPHS1 SERBP1 SERPINB1 SERPINB2 SERPINB6 SERPINE1 SERPINE2 SERPINH1 SF3B2 SF3B3 SFN SFPQ SFRP2 SGTA SH3BGRL SH3BGRL3 SHISA5 SKP1 SLC1A5 SLC3A2 SLC7A5 SMS SND1 SNRPA SNRPD1 SNRPD2 SNRPD3 SNRPF SOD1 SOD2 SPARC SPOCK1 SPTAN1 SPTBN1 SRGN SRPX SSB SSBP1 SSC5D STC1 STC2 STIP1 STMN1 SUB1 SULF1 SUMO1 SUMO2 SUPT16H SYNCRIP TAGLN TAGLN2 TALDO1 TARS1 TATDN1 TBCA TCP1 TFPI TFRC TGFB1 TGFB2 TGFBI THBS3 THOP1 THY1 TIMM8A TIMP1 TIMP2 TIMP3 TKT TLN1 TMPO TMSB10 TMSB4X TNC TNFRSF11B TNFRSF12A TNFRSF21 TOR1B TPD52L2 TPI1 TPM1 TPM3 TPM4 TPP1 TPR TPT1 TRIM28 TSN TUBB TUBB4B TWF2 TWSG1 TXN TXN2 TXNDC12 TXNDC17 TXNDC5 TXNL1 TXNRD1 U2AF2 UAP1 UBA1 UBE2I UBE2K UBE2L3 UBE2V1 UCHL3 UFM1 UGDH UGP2 ULBP2 UQCRH UROD USP14 VAPA VASN VASP VAT1 VBP1 VCAN VCL VCP VEGFA VEGFC VIM VPS26A VPS35 WARS1 WDR1 WDR5 XRCC5 XRCC6 YBX3 YWHAB YWHAE YWHAG YWHAH YWHAQ YWHAZ
